Gene lists read by software from the paper's tables and supplementary files (Rummagene). Names were converted to human gene symbols, whatever the organism studied; row order is not kept.

Genes (11): CAT, CCND1, CDKN1A, CDKN2A, CXCL8, GAPDH, GPX1, IL6, MKI67, NQO1, SOD1
Column: 11010_2021_4295_MOESM1_ESM.docx-0-Gene
Caption: Supplementary file1 (DOCX 22 kb)

Paper: PMC8857011
